Gene lists read by software from the paper's tables and supplementary files (Rummagene). Names were converted to human gene symbols, whatever the organism studied; row order is not kept.

Genes (734): FADS1, ERBB3, XAF1, RASSF4, PTN, OPLAH, SLC11A1, VSIR, SYTL2, RGS18, HMGCS1, MAP1LC3C, TNFRSF19, SLC2A10, STK32B, DDIT4, LBH, RGS7, IP6K3, EYS, AMBP, PADI4, GSN, HMOX1, CA11, EDA2R, GRPR, NOX5, SMAGP, ANO2, MAP3K7CL, CRYAB, H3C3, VASH2, WNK4, RAB17, ITK, CGNL1, YPEL4, GNGT2, ZNF90, CASTOR1, CFAP299, SRRM2, MARCHF4, IGFBP5, ITGA2B, DCDC2, CASTOR2, CHST6, LAMA3, MISP, UCN, FADS2, ANKRD2, KRT15, SPTBN5, NLRP3, STAC2, SYCE1L, SMIM14, BCL3, NYAP1, NLRP10, OPRL1, TNNC1, LRRC4C, GALM, CAMK2B, ADGRB3, COL17A1, CDKN1C, ASS1, ADGRA2, ZMAT1, NOXA1, SPRY4, LRRC32, GALNT12, PDZK1, MYLIP, BMP8A, MYL9, PSG5, TSPAN18, ZNF385C, BNIP3L, PNPLA3, AQP1, ITGA11, RIMS3, WNT9A, PIGZ, CCNG2, ZNF608, HOXA13, NECTIN4, PCP4L1, MAP1LC3A, KCNU1, PWP2, VEPH1, IGFBP7, RARB, SREBF1, PTH1R, MAST4, EMILIN2, MOGAT1, MARK1, SCG2, FAM78A, RBM47, FAM167B, GLP2R, KMT2D, ZBTB8B, TMEM47, THEMIS2, MEGF6, BIK, TMEM178A, AKR1B10, IL6R, MGST1, CNIH2, UBA7, PIK3R6, NPTX1, DENND2A, AFAP1L2, B3GNT4, MMP3, PLAC9, MTUS1, CAMK2A, APOE, PHLDA1, PPM1J, INSIG1, SLC40A1, TSPAN2, RASA4B, BCL9L, CADM4, CASP1, TYMP, PIK3IP1, FAM9B, KRT17, NEURL1B, TUBB2B, ADAMTS2, MPP4, DGKG, BNIPL, ITGB2, TNNT2, TNFRSF9, HES4, DEPP1, DMBT1, LMOD1, NYNRIN, LCK, CD44, NPPB, RTN2, MFNG, RAPH1, RGS4, ABCA1, CHRNA9, DKK1, KMT5C, CGREF1, SLITRK4, CRB2, DDIT4L, RGS22, FBXO2, ANXA9, INPP5D, SRSF12, SH2D3A, TMEM140, ITIH3, ASIC3, EPSTI1, FAM131C, DAAM2, TIMD4, SH3GL3, TRIB2, MAST1, DACT3, RAMP1, IVL, GIPR, TP53INP1, CA9, HLA-DMB, GPC2, CD200, ANXA8L1, MESP1, ROBO4, MATN2, MCF2L, GAL3ST1, OLFML2A, NUTM2A, FLRT2, IGDCC4, CD74, SEPTIN4, CKB, ALPK3, COL4A4, CSDC2, COL8A2, KRTAP4-9, GALNTL6, TNFSF10, SERPING1, MAGEB2, SLC44A4, GDF6, FAM131B, ARHGDIB, HOPX, SAMD14, LARGE1, DHDH, SCD, SOCS1, CACNG6, BCL2A1, GLS2, NT5E, VTN, ADSS1, FAXDC2, SLC1A1, MPV17L, XKR5, ABCG1, SCG5, CHDH, SFMBT2, OLFML3, ZNF785, ANKRD34B, ARSI, PLCE1, CLSTN2, ANTXR2, DOCK4, C14orf132, TMEM156, AKAP5, SOX7, B3GALT5, SLC29A2, LRRC4, PPM1E, MX2, FOSL1, IL1RAPL1, VWA5A, ADAM33, CCL28, ABCA12, GBP2, FGFR2, PHACTR1, SMPDL3B, SYTL5, SLC28A3, SLC44A3, JUND, GRAP2, FMO5, FHDC1, TMT1A, CLMN, GAS7, ATP1A2, PNRC1, LOXL4, SLC67A1, FRMD4B, PRR29, PCSK1N, DOC2A, CDKN2B, IQCN, RARRES2, EFHD1, RCOR2, KRT80, MOXD1, PBX1, WNT2B, CD70, PAPLN, SLIT3, RAB26, PNMA2, PRRG4, RASSF10, C1R, PIP5KL1, TNFSF15, ATL1, PLEKHD1, MARCKS, PPP1R3G, TNFRSF21, STEAP1, RNF150, LRIG3, NAV3, BICDL1, THBS1, ACKR3, HLA-DOA, HTR7, ATN1, G0S2, IL13RA2, GUCY1B1, GPRC5B, PLIN5, IRF6, HMGA2, TRPV3, FOXD2, NKAIN4, CD14, SERPINB7, NFATC4, SULF2, SLC38A3, VASH1, GRB7, ELF3, SOWAHA, ANKRD1, CXCL16, S100A4, SEMA3B, LPAR6, SMOC1, IRF5, DRC12, CPE, L1CAM, ENG, TM7SF2, PCDH18, ARHGAP28, LAD1, SPINK2, IFI27, CLU, POLR2A, PPL, PPFIA4, SHOC1, SIGLEC15, TCEAL7, ARNT2, STARD5, ADAMTS14, GYG2, PLXNA2, MEF2C, RAB11FIP1, GABBR2, LMCD1, ANGPTL4, ST14, SLC15A3, GPRC5C, HMCN1, NRROS, DHRS3, HOGA1, SFTA2, BMP8B, EXOC3L4, CNN1, LOXL1, PADI3, PRLR, ALDH8A1, ANO5, RARRES1, SLCO2B1, ARHGAP22, PADI2, ACTBL2, HPCAL4, PLAAT4, KLHDC7A, PURG, TGFB2, ACOX2, NOX4, MSMO1, KREMEN2, DBP, PPM1H, CEMIP, IDI1, ADGRB2, REEP1, HCAR1, SH2B2, ACSM5, ABCC6, CLIC3, HES1, SLCO4A1, FRRS1L, PTPRH, GPAT3, TLCD2, ICOSLG, TLR4, BIRC3, ALX1, MOB3B, ID3, CSPG5, FGD4, GCK, TMEM40, KCNJ15, MEIS3, MYBPC2, SETD6, ADAMTS5, JPH1, KLF9, OSGIN1, TLX2, AK7, FOXO6, ZBED2, H2BC3, B4GALNT2, CCDC188, CASKIN1, MYL7, RIPOR1, OTOS, ANKRD6, ADAMTS15, DYSF, ITGB8, FOXS1, EPPK1, RPA4, DNAJC15, PITPNM3, PDE6A, SQLE, LUM, CELSR3, BMP4, P3H2, ALDOC, TTC9, TENM2, TGM2, PTPRN2, EBF4, INSC, GDF7, SEPTIN5, ST3GAL5, ITGB4, YPEL1, DNER, TP53I11, FGF18, PRR12, LIPC, SECTM1, MYPN, PLA2G6, ZNF296, DYNC1I1, QPRT, EDIL3, GARIN5A, F2RL1, SBK2, RDH5, CDC42EP5, PIM1, NES, PLA2R1, SCN9A, DCLK1, HLA-DMA, PLCD4, OAS1, SUSD4, TMEM240, ASAP3, YPEL3, BDKRB2, MAGEE1, CRHBP, ITGB6, SDC2, ORAI3, STARD4, ZNF554, STEAP1B, NALCN, INKA2, PDK1, RAB11FIP4, DNAJA4, TAGLN, PDGFB, C10orf62, MMP9, SLC6A16, MMP1, CXCL5, LASP1NB, LMO2, ADAMTS13, PRCD, DACT1, PTPN23, AUTS2, GLIPR2, COL13A1, TNIP3, PPARGC1B, FOXN3, TCP11L2, CRISPLD2, CXXC5, SHOX2, CCDC183, IGFL3, CRABP2, DRAXIN, SERPINE2, CDH16, DIO2, ARMCX2, RCN3, KCNJ10, KCNQ3, KIAA1549L, KRTAP2-3, ZNF558, EMID1, CADM1, CCND1, ATRNL1, SPNS2, EFNA2, HAS2, SFRP4, CDC42BPG, PKIB, CYP26A1, EGR1, RIBC2, SPATA31H1, ARHGAP8, RASGRP3, DHCR7, ID1, FGF5, SYNGR3, LRRN4CL, PAQR6, CYTL1, PCSK9, CARNS1, ACSL3, IL7R, BLID, NFIC, TMEM130, SP5, IFITM1, PROCA1, NTM, RPL17-C18orf32, SAMD11, GREM1, FIGNL2, IL21R, AGAP2, SEC14L6, RAB39B, KLF2, EDN2, ZNF395, PTGIS, ZNF697, ABCC9, HOXC11, SOWAHD, TMEM200A, TMEM37, PRUNE2, KCNQ5, PROC, GAL3ST4, MMP11, MMP24, RIBC1, NTF4, SLFN13, MMP15, ABI3, PDGFRB, CCND2, SPNS3, FLVCR2, LHX1, GLI1, UNC5A, RASL11B, SYT12, PTX3, PELI2, KCNIP1, LAMB3, HR, CPA4, LRRN2, TNFSF9, TJP3, EFNA3, CCIN, MEST, NEIL1, SLCO1B3, KIF12, VIPR1, NIPSNAP3B, CLTCL1, RASGRP2, PDE6B, SPIRE2, SLAMF7, CALCRL, INSR, BCORL1, PLSCR4, STON1, IGFN1, RAD21L1, MAP2, TP73, MDGA1, RIPPLY3, CAVIN2, HTRA1, TNFRSF1B, TTLL11, TNFRSF11B, ASIC2, H2AC19, LDLR, ETV7, BMF, ALDH1A2, CCL2, ANGPT1, RASGRF1, LY96, CDHR1, PRICKLE1, GASK1B, FAM167A, GRTP1, BHLHE40, SLC2A12, SH2D3C, SLC22A2, SERPINB2, PSG9, NFE2, CAPS, PTPRU, EVI2A, TLDC2, INSYN2B, PXYLP1, PALM, LRRC17, C1QL1, FOLR1, SORCS2, MSC, MSI1, LMTK3, TACSTD2, SREBF2, PTPN7, MYB, P2RX7, TGM4, AOX1, IRX3, ACBD7, GXYLT2, ALDH1L2, SERPINB4, COL5A2, TIE1, TCEA2, HESX1, NXPH3, ZP3, NRTN, MGARP, RASAL1, DHH, TUBA1A
Column: EMBR-22-e50193-s007.xlsx-Dataset_EV1A-Unnamed_1
Caption: change (FC) above 2 and adjusted P‐value below 0.05 (Fig 2A and B, Dataset **EV1**)  Dataset EV1  Click here for additional data file

Genes (191): C14orf39, GLP2R, TRPV3, OLFML2A, CLIP3, ZNF90, KCNQ3, NES, GLI1, GALM, ZBTB8B, SMOC1, EFHD1, CGREF1, GPR55, NPPB, KRTAP2-3, RASAL1, IGFL3, MESP1, LCK, PCSK9, COL8A2, LRRC4C, RGS4, HLA-DOA, BDKRB2, GLS2, ADAM33, GDF6, EBF4, SYT12, SLC38A3, CAMK2A, FLVCR2, GDF7, APOE, IRF6, EVI2A, SEMA4G, IL21R, HMGA2, UNC5A, FMO5, KLHDC8A, NPR3, MFNG, SAMD11, LRRN2, PDZD4, ADAMTS2, CRISPLD2, EYS, MSI1, SSC4D, SFRP4, FAM131B, TMEM156, PTN, PTGIS, IP6K3, LUM, ASS1, C1R, MN1, STEAP1B, YPEL1, RARRES2, RASGRP3, KRT17, NACAD, PTPRN2, SORCS2, NKAIN4, MISP, HAS2, NXPH3, LY96, SLC22A2, BMF, TTLL11, WDR38, C1QL1, SCN9A, NECTIN4, TJP3, RASGRP2, HR, H3C3, TMEM130, DNER, TIE1, FHDC1, DOCK4, ETV7, SLITRK4, KRTAP4-9, VASH1, CDKN1C, RASGRF1, PADI2, ITGB6, SFMBT2, DMBT1, HEY1, GAS7, SOWAHD, LBH, TSPAN18, PBX1, ACKR3, HLA-DMB, L1CAM, AGAP2, NRXN3, SCD, EMID1, ANKRD34B, CLSTN2, MAP1LC3C, LRRC32, GPRC5C, PRUNE2, GYG2, PADI4, LHX1, SERPINB4, ACSM5, CCL2, TP53I11, IL7R, PCSK1N, LOXL4, DHRS3, SLC29A2, CRHBP, SLCO2B1, CA9, SSC5D, MEIS3, DNAJC15, SLC22A3, PURG, NEURL1B, ITGB8, RGS7, DCLK1, CEMIP, ICOSLG, LRRC17, SERPING1, EGR1, INPP5D, TNNC1, PTPN7, CLDN2, GREM1, RIPPLY3, TMEM178A, PTX3, FGF18, XAF1, SLC28A3, ATRNL1, B3GNT7, ITIH3, ADGRA2, KCNJ15, INSC, NTF4, PPL, MCTP1, SERPINB2, ELF3, PALM, MMP2, RASSF10, TRIB2, EDN2, EPPK1, FGFR2, TMEM200A, SLC15A3, SCG5, TPPP3, LNX1, CARNS1, ARHGAP28, TIMM23B, ADAMTS15, MYPN
Column: EMBR-22-e50193-s007.xlsx-Dataset_EV1B-Unnamed_1
Caption: change (FC) above 2 and adjusted P‐value below 0.05 (Fig 2A and B, Dataset **EV1**)  Dataset EV1  Click here for additional data file

Genes (348): PLCE1, KCNMB4, ZNF608, FGF17, SOWAHD, VWA5A, ZBTB8B, ITGB2, ZNF785, MFNG, ITM2A, PMP22, TJP3, LBH, IL21R, LRRTM2, SLC25A34, HSD17B6, TNFRSF14, RNF150, COX6B2, GPR87, RASGRP3, PBX1, ELF3, GABRR2, CAMK2N1, KLHL13, ELMOD1, PPFIBP2, DDIT4, TM6SF1, RGS7, TSPOAP1, PLA2G4A, CLSTN2, SULT1A1, KRT19, ANK3, OR2W3, STAC3, TRMT9B, CCDC3, GRAP2, SLITRK4, IL1A, SLC25A21, GLP2R, PID1, ANO5, ERICH2, GDNF, DHRS2, SORCS2, TRIM58, NKAIN4, IP6K3, IGFBPL1, SCN9A, PADI3, GPRC5C, NTN1, GLI1, MCTP1, CFH, ARL4C, ALDH8A1, TRPC3, SLCO3A1, RNF208, TUBB4A, BDKRB1, TMEM130, SETBP1, H2BC26, TSPAN18, ZNF257, B3GNT7, ADGRF5, TLX2, CCL2, PCSK9, SH3BGRL2, SPP1, SERPING1, MEIS3, ADAM33, HLA-DOA, TNFSF15, MSI1, SERPINB4, PCDHGB3, PCSK1N, CCDC149, SORBS2, RGS11, ANKEF1, ZNF93, MIXL1, CCDC180, FGFR2, OPLAH, ALK, BDKRB2, ABCG1, LONRF2, IL31RA, NEFH, ZFP28, CHRNA9, OAS1, MARK1, TEX15, GALNT12, RTL8B, PCSK4, PCDH10, MEIS1, PRCD, ZNF711, PPP4R4, RASAL1, HR, INSR, TNNT2, KCNG1, DDTL, SLC22A3, GALM, CNTNAP3B, NMU, PRUNE2, NPR3, LAMA1, LUM, JPH1, CCDC73, PKIB, LRRC17, STEAP1B, CNTN1, CYTL1, MN1, DNAJC15, ENOX1, SYNE4, ANPEP, ST6GALNAC3, TNC, RIBC2, PTPRH, GASK1B, MYT1, ANK2, ACKR3, ZNF354C, SFMBT2, MAL2, ADGRB3, ADAMTS2, FHDC1, SFRP1, IGFN1, PLXNA2, DKK1, NCOR2, ARMCX2, UNC5A, MYPN, HCAR1, TBX19, GAS7, PLA2R1, ACAA2, FGF12, ACTL10, RARB, ARHGAP28, SYTL5, SIPA1L2, H2AC25, ISG20, GABRE, PROM1, TMCC3, NRXN3, HLA-DMB, CRHBP, ECM2, ASIC2, CMYA5, TIMM23B, KIF5C, SMOC1, BMERB1, MMP16, SHOX2, MSX1, EDNRA, TRPV3, SLAMF7, LRRN2, UGT8, RAB27B, FMO5, C1R, LMOD1, MPV17L, C1orf226, KRT17, TLR4, CYP2R1, DHRS3, XAF1, UCN, GBP2, GREM1, SLCO2B1, CCDC110, MGST1, LYPD6, KCNJ15, MOB3B, TMEM204, TMEM47, IFITM1, FRRS1L, GYPC, CAMK2A, SLC6A16, TMEM238, TTLL11, GPRC5B, STON1, IL7R, ARHGEF4, CCDC68, CEMIP, IGFL3, ZNF486, EDN2, ZNF736, PLEKHG1, TMPRSS15, KLHL4, TSPAN12, NFASC, ARNT2, IRAK3, TRPA1, FLVCR2, NOX5, HYDIN, ALPK3, C14orf132, PTGIS, PCLO, LCP1, CFAP300, HOGA1, GUCY1B1, LHX1, ZNF790, SACK1B, GP5, MAP1LC3C, BMF, NES, GPX7, RAPSN, AK7, PLGLB1, GARIN5A, REEP1, TNFRSF8, RAB39A, EXOC3L4, CEND1, RAB39B, ABTB3, FAM131B, ZNF345, DPYSL3, RBM20, AFF3, PDZK1, ADM, STC1, NAT2, CEL, FGF13, DDO, NPY1R, EMID1, DEPTOR, TCEAL7, SULF2, MAP2, CES3, IGFBP5, LYPD1, VCAN, MCC, CDO1, CLDN2, THBS2, ATRNL1, MNX1, PCP4L1, GNG2, PADI2, ZMAT1, TFCP2L1, XDH, FBXO39, SAMD5, CRISPLD2, SLC22A2, CCDC181, CDH10, PDK3, MESP1, MX2, ZNF737, GALNTL6, FGFBP1, ACSM5, ZNF558, PTN, SYT16, MMP2, TMEM117, CCL26, ABCA12, CD200, PLCD4, PTPRN2, RPL17-C18orf32, APBA1, NEURL1B, LARGE1, SLC1A1, ADGRG1, TBX3, ATL1, FES, MAOA, PURG
Column: EMBR-22-e50193-s007.xlsx-Dataset_EV1C-Unnamed_1
Caption: change (FC) above 2 and adjusted P‐value below 0.05 (Fig 2A and B, Dataset **EV1**)  Dataset EV1  Click here for additional data file

Genes (226): EMP1, TUBA1A, INSYN2B, SCG5, FGF5, HMOX1, TACSTD2, PDGFRB, LAMB3, SREBF2, HSPA2, STARD4, ARHGDIB, SLC28A3, RIMS3, RAB11FIP1, INSC, EGR1, CD44, ID3, KCNQ3, SPRY2, MMP1, TTLL11, KITLG, OLFML2A, PPFIA4, NAV3, ZNF697, C1QL1, IGFBPL1, TLCD2, BMF, COL13A1, SAMD11, TUBB2B, ANO2, CDKN1C, SIPA1L2, BCL2A1, YPEL3, SQLE, LMCD1, MMP24, F2RL1, HES1, SRGN, EDN2, TNNC1, TGM2, TRIM55, SLC40A1, ITGB6, HAS2, DHCR7, MEGF6, PRRX2, DOCK4, NEURL1B, GXYLT2, SERPINE2, CXADR, COL17A1, UBA7, CRABP2, DYSF, ALDOC, B3GALT5, G0S2, INHBA, CLIC3, SMAGP, SPIRE2, NT5E, TM4SF1, NTNG1, CNN1, TNFSF9, SHC3, VASH2, HES4, CRISPLD2, DSC2, PHLDA1, FADS2, ID1, RARRES2, KRT17, PAPLN, EFHD1, IL7R, SMIM14, JUND, PDGFB, FADS1, NALCN, MGARP, CSDC2, DNMBP, TAGLN, SLC2A12, H3C3, IRF6, VASN, DENND2A, TNFRSF9, PRICKLE1, ACSL3, PALM, TENM2, DNER, HMGCS1, IDI1, TIE1, DKK1, MSMO1, PDK1, GAL3ST1, BHLHE40, CDKN2B, TMEM160, BICDL1, CORO2B, MTUS1, MYEOV, MCTP1, SECTM1, FGFR2, SCD, CPED1, IGFL3, ELF3, PTX3, NPPB, ARHGAP22, RGS4, LRIG3, PPL, MYLIP, SDC2, SERPINB7, YPEL1, LRRC17, TNFRSF19, IGFBP7, LBH, CRHBP, ANKRD1, LOXL1, ROBO4, GDF6, PPM1H, CLMN, KRTAP2-3, LRRN4CL, TGFB2, EPSTI1, PLXNA2, ITGB8, ANGPTL4, ITGA6, MATN2, ATRNL1, CXXC5, ITGA11, DCLK1, P4HA1, KRT80, SHISA9, FHDC1, INSIG1, LDLR, NLRP3, CCNG2, PRUNE2, MEST, CPE, FGF1, EVI2A, LAMC2, DDIT4, TTC9, ANTXR2, VSIR, CCND1, MPP4, TP73, SYT12, AOX1, LOXL4, PXYLP1, TMEM200A, COL8A2, RASAL1, P3H2, MAP3K7CL, ASS1, ADAMTS5, EDNRA, SERPINB2, GLIPR2, ADGRA2, SIGLEC15, TM7SF2, SPNS2, PNPLA3, PSG5, TP53INP1, METRNL, ARHGAP18, VEPH1, SPP1, PIK3IP1, L1CAM, HMGA2, ADAMTS15, GREM1, NKAIN4, DUSP6, GPAT3, TP53I11, SREBF1, NPTX1, CXCL16, AFAP1L2, PCSK9
Column: EMBR-22-e50193-s006.xlsx-Dataset_EV3-Unnamed_1
Caption: cells were assigned as a High Migration Signature (HMS) (Fig 3A and B, Dataset **EV3**)  Dataset EV3  Click here for additional data file

Genes (575): SPIRE2, MYL7, UNC5A, SCG2, ADAM33, MSMO1, CDKN1C, LRRC17, MESP1, YPEL1, HESX1, PBX1, SLC44A4, ACKR3, SULF2, NIPSNAP3B, SLC1A1, MOXD1, TSPAN18, SECTM1, ANKRD6, ACBD7, ASAP3, MX2, OLFML3, SLITRK4, PRRG4, ASS1, GLIPR2, GAS7, ZBTB8B, RARB, IRF6, EBF4, ITK, MMP15, TRPV3, WNT9A, DHRS3, MAP2, PTN, PAPLN, RASAL1, H2BC3, ATP1A2, RTN2, GAL3ST4, NXPH3, PXYLP1, RAB39B, ORAI3, EGR1, GASK1B, PTPRU, CAMK2B, SYTL5, SYNGR3, CARNS1, TGFB2, GXYLT2, CCNG2, TUBA1A, FAM131B, LARGE1, ADSS1, INKA2, ACSM5, NKAIN4, MMP11, HOXA13, STAC2, SHOX2, EDN2, ANXA8L1, MAP1LC3A, TMEM178A, LAMA3, CD70, CACNG6, CASP1, FMO5, CHST6, KIF12, TNFSF9, REEP1, FAM167B, PKIB, CDC42EP5, PCP4L1, PPM1H, MYL9, CA9, PLAAT4, CCL28, SMPDL3B, PRICKLE1, XKR5, CXXC5, DMBT1, OAS1, MAGEB2, PDGFB, MEIS3, SREBF1, IRX3, NPPB, ZP3, HOGA1, PSG9, SLCO1B3, CGNL1, HLA-DMB, SMOC1, S100A4, LAD1, C1R, ZNF558, ALDH1L2, SCN9A, BCL3, CDC42BPG, SDC2, APOE, KCNJ10, CYTL1, DRAXIN, LMCD1, TMEM140, TSPAN2, ABCA12, TMT1A, PLEKHD1, LHX1, FAM78A, FADS2, GARIN5A, ABCG1, KLHDC7A, DCDC2, DNAJC15, DHDH, OLFML2A, C14orf132, CHDH, VASH1, SLC2A12, RAB26, SHOC1, OPRL1, SFTA2, CRHBP, CRABP2, PELI2, GLS2, ZBED2, PCSK1N, CRB2, CLIC3, GDF7, CLU, RASA4B, SH2D3C, FOXS1, RAB17, PLCD4, CKB, DHCR7, SLC38A3, BMF, BMP8A, STON1, EDA2R, XAF1, MDGA1, ALDH1A2, B4GALNT2, BMP4, COL8A2, NRTN, CDHR1, VWA5A, TUBB2B, TLDC2, EPPK1, ASIC3, SFMBT2, EFNA2, MAGEE1, OPLAH, UBA7, CSDC2, GUCY1B1, JPH1, COL4A4, ASIC2, AQP1, HLA-DMA, NEIL1, EXOC3L4, ABCC6, ATRNL1, IGFBP7, C10orf62, H3C3, CNIH2, PIK3R6, NFATC4, LRIG3, WNT2B, PROC, ANKRD2, MTUS1, TENM2, ADGRA2, MFNG, CRISPLD2, SOWAHD, PRR29, PTGIS, CD74, TNFRSF1B, CEMIP, GDF6, RASSF10, ADAMTS2, IGDCC4, P3H2, CPA4, PCDH18, UCN, ARNT2, LCK, ITGA11, FOLR1, CADM4, VIPR1, BIK, CPE, NUTM2A, CAVIN2, TNFSF10, BNIPL, ARMCX2, PPP1R3G, PADI2, SPINK2, PTH1R, CDKN2B, SEC14L6, HTRA1, BICDL1, SOCS1, FOXO6, ITGB8, CELSR3, DOC2A, MISP, ZNF395, IDI1, NLRP10, FOXN3, TCEAL7, BDKRB2, PLIN5, PROCA1, GIPR, GSN, ALDOC, DHH, RDH5, TIMD4, PLA2G6, PALM, TMEM37, FGD4, TP53I11, CLMN, AK7, LOXL4, SMIM14, ZNF785, RIMS3, STARD5, PDGFRB, FAXDC2, TNFSF15, LPAR6, HPCAL4, GRAP2, PADI3, CCDC188, HLA-DOA, SERPINB4, PSG5, ATL1, CALCRL, TCEA2, GYG2, ABCA1, COL5A2, ZNF554, TNFRSF9, AMBP, PAQR6, SPNS3, NEURL1B, DDIT4, MGARP, TGM4, PLCE1, TNFRSF19, ANXA9, TLX2, DEPP1, VTN, FIGNL2, AGAP2, FRMD4B, PTPN7, PPM1J, DBP, ELF3, PNMA2, SLC22A2, PCSK9, DAAM2, FBXO2, CA11, SERPING1, FAM131C, STK32B, GLP2R, P2RX7, HES1, SREBF2, DACT1, NTF4, GPRC5B, SYT12, RAB11FIP1, RARRES2, DACT3, DNAJA4, ETV7, SYTL2, LOXL1, LRRN2, TP73, LDLR, KRT80, CSPG5, LBH, ADGRB2, CCDC183, GALM, SYCE1L, GPC2, RIBC1, MPV17L, CCIN, FGFR2, EPSTI1, ZNF385C, ITGB4, PADI4, TMEM47, C1QL1, TLCD2, DENND2A, SH3GL3, F2RL1, AKAP5, ADAMTS13, SLC44A3, GALNT12, INPP5D, TM7SF2, CNN1, SOWAHA, SEPTIN5, PDE6B, MATN2, FOXD2, PNPLA3, ARSI, MSI1, YPEL3, CLTCL1, IGFL3, PPL, SFRP4, MARCKS, CRYAB, YPEL4, KREMEN2, ARHGAP28, VSIR, RNF150, TYMP, PLA2R1, CXCL16, ADAMTS15, CLSTN2, CAMK2A, HR, DYSF, LIPC, TCP11L2, PTPRH, HCAR1, GBP2, SLC15A3, EMID1, TMEM130, SBK2, HES4, MAP3K7CL, PNRC1, ITGA2B, IGFBP5, ZNF608, SETD6, CDH16, ALPK3, AFAP1L2, NES, LASP1NB, PIK3IP1, NOX4, GRB7, RAB11FIP4, LMOD1, PRCD, HMGCS1, VASH2, ITIH3, TAGLN, MYLIP, MAST1, TMEM240, RASGRP3, NECTIN4, SCD, IFI27, CADM1, IQCN, DIO2, PRUNE2, ADAMTS5, INSR, PURG, TMEM40, PIGZ, KRT17, ARHGAP8, RBM47, SPNS2, FGF18, TACSTD2, EDIL3, RCOR2, ITGB6, SLCO2B1, SORCS2, DRC12, SAMD11, KLF9, LRRC32, RIBC2, ACTBL2, IRF5, NOX5, PIM1, SEMA3B, THEMIS2, MSC, MEST, MCF2L, NYAP1, ADAMTS14, TNNT2, PDE6A, ACSL3, ICOSLG, CASTOR2, CCND2, IP6K3, SP5, PITPNM3, INSIG1, RASL11B, TP53INP1, IFITM1, SLC67A1, TTC9, ALDH8A1, LMTK3, CAPS, TJP3, ST14, CYP26A1, PLAC9, SRSF12, GAL3ST1, KMT5C, SLC11A1, KCNIP1, HMCN1, SEPTIN4, SLC40A1, RASGRP2, PDZK1, PPM1E, FHDC1, GCK, EFNA3, BNIP3L, CGREF1, FRRS1L, SPTBN5, QPRT, EFHD1, ANO2, RASSF4, ANKRD34B, ST3GAL5, CASTOR1, SQLE, MOGAT1, CCL2, PLSCR4, CASKIN1, GPRC5C, FADS1, SAMD14, MEGF6, SH2B2, CD200, SLC29A2, SLFN13, BHLHE40, PDK1, MMP24, RASGRF1, L1CAM, JUND, IL21R, RARRES1, BMP8B, SH2D3A, CD14, MAP1LC3C, PIP5KL1, LUM, B3GNT4, LRRN4CL, MYB, EMILIN2, NFE2, FLVCR2, NOXA1, GRTP1, RCN3, SLC2A10, ERBB3, STARD4, TNNC1, RIPPLY3, PPFIA4, SLAMF7, NYNRIN, GLI1, HOXC11, RAMP1, MYBPC2
Column: EMBR-22-e50193-s003.xlsx-Dataset_EV2-Unnamed_0
Caption: 2 and adj. P‐value < 0.05, including those associated with EMT (Gröger set, Dataset **EV2**)  Dataset EV2  Click here for additional data file

Genes (158): LRRC4, G0S2, PRR12, SIGLEC15, GNGT2, MOB3B, KCNQ3, TTLL11, IGFN1, ARHGAP22, POLR2A, ATN1, IL7R, HOPX, SERPINB7, KRTAP2-3, SPRY4, ARHGDIB, MARK1, GRPR, HAS2, SLCO4A1, BCORL1, MMP3, MMP1, NLRP3, HMGA2, EVI2A, CD44, KIAA1549L, GREM1, RGS22, SLC28A3, SLIT3, GABBR2, PPARGC1B, NAV3, RPA4, ANGPT1, NRROS, GPAT3, CXCL5, PHLDA1, ID1, ANO5, B3GALT5, BIRC3, H2AC19, BCL2A1, ZNF90, IL1RAPL1, GALNTL6, RGS7, MYPN, SPATA31H1, PRLR, TMEM200A, NALCN, KCNU1, KCNJ15, PTPN23, IL13RA2, RIPOR1, FGF5, FLRT2, NPTX1, KMT2D, SERPINB2, ID3, TGM2, CHRNA9, DGKG, SCG5, FAM9B, OTOS, LY96, VEPH1, SOX7, MGST1, STEAP1B, ENG, HTR7, ZNF697, DKK1, DDIT4L, BCL9L, TLR4, AKR1B10, RAPH1, PHACTR1, FAM167A, DNER, IL6R, NT5E, ANKRD1, LMO2, TRIB2, RAD21L1, KRT15, CCND1, AOX1, TNFRSF11B, AUTS2, PTX3, WNK4, INSYN2B, NFIC, MAST4, EYS, ZMAT1, MEF2C, OSGIN1, ITGB2, SERPINE2, DYNC1I1, ANGPTL4, KCNQ5, IVL, RGS18, TIE1, FOSL1, PLXNA2, TMEM156, COL17A1, INSC, ADGRB3, ALX1, ANTXR2, BLID, CFAP299, COL13A1, RPL17-C18orf32, NTM, DOCK4, TNFRSF21, LAMB3, THBS1, SUSD4, MPP4, KLF2, TNIP3, MMP9, ROBO4, RGS4, KRTAP4-9, ABCC9, SRRM2, MARCHF4, DCLK1, STEAP1, HMOX1, ZNF296, ACOX2, PWP2, LRRC4C, ABI3, SMAGP, PTPRN2
Column: EMBR-22-e50193-s003.xlsx-Dataset_EV2-Unnamed_1
Caption: 2 and adj. P‐value < 0.05, including those associated with EMT (Gröger set, Dataset **EV2**)  Dataset EV2  Click here for additional data file

Genes (153): PALM, SLC38A3, SFRP4, CA9, SCN9A, NACAD, EBF4, FLVCR2, LRRN2, HLA-DMB, CRISPLD2, SLC22A2, RASGRF1, PTGIS, PADI4, SERPINB4, FAM131B, TMEM178A, MESP1, SLC15A3, ITIH3, TSPAN18, NTF4, GDF7, ASS1, VASH1, C1R, FMO5, GALM, RIPPLY3, CARNS1, PBX1, RASGRP2, LOXL4, MMP2, B3GNT7, NEURL1B, PCSK9, ACSM5, PTN, EDN2, EPPK1, SMOC1, ZBTB8B, NECTIN4, EMID1, ADAMTS15, CGREF1, TPPP3, LHX1, SERPING1, MEIS3, MISP, ELF3, CLSTN2, ATRNL1, H3C3, IP6K3, RASSF10, COL8A2, CEMIP, IGFL3, LCK, RARRES2, NKAIN4, GLI1, L1CAM, ITGB6, ANKRD34B, NRXN3, HR, BMF, SFMBT2, TNNC1, HLA-DOA, MFNG, AGAP2, RASAL1, PADI2, NPR3, SLCO2B1, SEMA4G, PCSK1N, IRF6, ADGRA2, GYG2, IL21R, PRUNE2, LUM, SLITRK4, PTPN7, MN1, INPP5D, FGFR2, DHRS3, NES, ICOSLG, C1QL1, PPL, LBH, BDKRB2, DMBT1, TJP3, UNC5A, SSC4D, EFHD1, CLDN2, SAMD11, GDF6, LRRC32, FGF18, ITGB8, GLP2R, CAMK2A, KRT17, NXPH3, ARHGAP28, CCL2, ADAMTS2, CRHBP, GAS7, ADAM33, SSC5D, SLC22A3, ETV7, XAF1, KLHDC8A, FHDC1, OLFML2A, RASGRP3, SYT12, YPEL1, SORCS2, SLC29A2, GPRC5C, NPPB, PDZD4, TRPV3, DNAJC15, SOWAHD, MAP1LC3C, PURG, TMEM130, CLIP3, APOE, CDKN1C, MSI1, LRRC17, TP53I11, GLS2, ACKR3, EGR1, SCD
Column: EMBR-22-e50193-s003.xlsx-Dataset_EV2-Unnamed_3
Caption: 2 and adj. P‐value < 0.05, including those associated with EMT (Gröger set, Dataset **EV2**)  Dataset EV2  Click here for additional data file

Genes (37): DOCK4, DNER, RGS4, LNX1, HMGA2, PTX3, SCG5, MYPN, HAS2, KRTAP4-9, DCLK1, EYS, STEAP1B, TRIB2, C14orf39, PTPRN2, SLC28A3, LY96, KCNJ15, TMEM200A, INSC, RGS7, GREM1, MCTP1, SERPINB2, HEY1, GPR55, KCNQ3, TIMM23B, KRTAP2-3, WDR38, TIE1, ZNF90, EVI2A, IL7R, LRRC4C, TMEM156
Column: EMBR-22-e50193-s003.xlsx-Dataset_EV2-Unnamed_4
Caption: 2 and adj. P‐value < 0.05, including those associated with EMT (Gröger set, Dataset **EV2**)  Dataset EV2  Click here for additional data file

Genes (289): CMYA5, HR, ARL4C, CEMIP, LMOD1, TMEM47, SLAMF7, SLC22A3, GAS7, TMCC3, HLA-DMB, SYNE4, ISG20, PTPRH, ECM2, REEP1, RBM20, PBX1, SORCS2, STON1, ALPK3, CDO1, TBX3, ACKR3, MAP1LC3C, PLA2G4A, KLHL4, PMP22, NKAIN4, CRISPLD2, INSR, KCNMB4, LAMA1, AK7, STAC3, HSD17B6, PDZK1, PCSK1N, DHRS3, HCAR1, LRRN2, HYDIN, RNF150, GLI1, RIBC2, TEX15, RAB27B, SH3BGRL2, GNG2, MCC, RARB, CCDC110, GDNF, NPY1R, SMOC1, VWA5A, MYT1, KIF5C, HOGA1, OR2W3, FHDC1, CNTNAP3B, ARMCX2, MMP16, FGF13, NEURL1B, ATRNL1, ST6GALNAC3, PKIB, SHOX2, EDN2, PLA2R1, LCP1, PLEKHG1, TMEM117, CCDC73, PLGLB1, GARIN5A, MMP2, LHX1, TMEM204, EDNRA, ZNF354C, CLSTN2, GPRC5C, MAL2, OAS1, PCP4L1, FGFR2, FGFBP1, CCDC68, NRXN3, SULT1A1, FLVCR2, APBA1, IGFBP5, JPH1, PLCE1, TNFRSF14, IL21R, XAF1, LARGE1, LRRTM2, SYT16, PLCD4, ABCA12, KLHL13, PADI2, ARHGEF4, GASK1B, GABRR2, KRT19, MAP2, TUBB4A, FGF12, CCL26, MX2, SOWAHD, LRRC17, ARHGAP28, PTGIS, OPLAH, GALNT12, CAMK2N1, DDIT4, IL31RA, ZNF608, MEIS1, ADAMTS2, FRRS1L, B3GNT7, ACSM5, ATL1, PRCD, SPP1, TNNT2, CLDN2, GPX7, GYPC, NEFH, FAM131B, ZNF711, MFNG, THBS2, NFASC, ERICH2, ARNT2, NMU, SFMBT2, ASIC2, TLX2, BMERB1, C1orf226, PRUNE2, DPYSL3, BDKRB1, RAB39A, RGS11, GUCY1B1, KRT17, SCN9A, PCDHGB3, DEPTOR, IFITM1, NTN1, UCN, TRPC3, CD200, NCOR2, GBP2, ABCG1, SERPING1, ENOX1, ACTL10, FMO5, LUM, FBXO39, BMF, SLC1A1, PID1, CFAP300, EMID1, SFRP1, PPFIBP2, NAT2, CDH10, TSPAN18, CAMK2A, ZNF558, MPV17L, BDKRB2, RASGRP3, CCDC181, HLA-DOA, SLCO2B1, IGFL3, ZBTB8B, CCL2, TJP3, XDH, TM6SF1, H2BC26, C14orf132, CES3, UNC5A, CEND1, CCDC3, PPP4R4, MESP1, PTN, STC1, KCNG1, H2AC25, MEIS3, SERPINB4, TRIM58, CCDC180, PURG, TRPA1, ANK3, LBH, IP6K3, IL1A, TSPOAP1, TCEAL7, RASAL1, RAB39B, SAMD5, DDTL, LYPD1, CFH, SLC25A34, ELF3, CNTN1, VCAN, RAPSN, PCSK9, MSI1, GP5, ADAM33, LONRF2, CEL, SLCO3A1, TMEM130, C1R, ALDH8A1, RTL8B, MCTP1, DHRS2, NES, PCDH10, ANK2, PCSK4, TNC, GALM, TNFSF15, SLC25A21, GPR87, IGFN1, PADI3, ABTB3, SLITRK4, SYTL5, COX6B2, CYTL1, GPRC5B, ANPEP, DNAJC15, FES, SULF2, GRAP2, ZNF785, CRHBP, ELMOD1, AFF3, GABRE, NPR3, CCDC149, GLP2R, MN1, TRPV3, SACK1B, LYPD6, TBX19, SORBS2, SLC22A2, EXOC3L4, NOX5, ADGRG1
Column: EMBR-22-e50193-s003.xlsx-Dataset_EV2-Unnamed_6
Caption: 2 and adj. P‐value < 0.05, including those associated with EMT (Gröger set, Dataset **EV2**)  Dataset EV2  Click here for additional data file

Genes (56): IGFBPL1, SETBP1, TMEM238, ACAA2, IL7R, TSPAN12, MNX1, ANO5, TRMT9B, ADGRF5, RGS7, ZNF257, MGST1, ZNF736, GALNTL6, KCNJ15, ADM, PTPRN2, TFCP2L1, ADGRB3, PROM1, MARK1, RPL17-C18orf32, UGT8, SIPA1L2, CHRNA9, ITGB2, TMPRSS15, TLR4, ZNF93, ZNF345, ALK, MIXL1, CYP2R1, FGF17, ZNF790, TIMM23B, RNF208, ITM2A, ZFP28, MSX1, DDO, ZNF737, DKK1, ZNF486, MOB3B, IRAK3, MYPN, ANKEF1, PCLO, ZMAT1, MAOA, PLXNA2, GREM1, TNFRSF8, STEAP1B
Column: EMBR-22-e50193-s003.xlsx-Dataset_EV2-Unnamed_7
Caption: 2 and adj. P‐value < 0.05, including those associated with EMT (Gröger set, Dataset **EV2**)  Dataset EV2  Click here for additional data file

Genes (77): ACKR3, ZBTB8B, IP6K3, FLVCR2, HLA-DMB, ATRNL1, ACSM5, ADAM33, FAM131B, PTN, PCSK1N, HLA-DOA, BMF, SLITRK4, SMOC1, FMO5, LBH, IL21R, SCN9A, SORCS2, NKAIN4, PTGIS, TRPV3, ARHGAP28, SLC22A2, KRT17, PADI2, CCL2, LRRC17, HR, SERPINB4, LRRN2, PRUNE2, GLI1, TJP3, BDKRB2, MESP1, LHX1, SOWAHD, UNC5A, EMID1, MAP1LC3C, MEIS3, GLP2R, ADAMTS2, IGFL3, MFNG, NES, TMEM130, CLSTN2, GAS7, SLCO2B1, CRISPLD2, CEMIP, CRHBP, PBX1, MSI1, CAMK2A, PCSK9, PURG, DHRS3, FGFR2, LUM, C1R, FHDC1, GPRC5C, RASAL1, TSPAN18, DNAJC15, ELF3, NEURL1B, SFMBT2, XAF1, GALM, EDN2, RASGRP3, SERPING1
Column: EMBR-22-e50193-s003.xlsx-Dataset_EV2-Unnamed_9
Caption: 2 and adj. P‐value < 0.05, including those associated with EMT (Gröger set, Dataset **EV2**)  Dataset EV2  Click here for additional data file

Genes (67): HOGA1, INSR, RAB39B, SLC1A1, RARB, TMEM47, GUCY1B1, CD200, TNNT2, ARNT2, ALDH8A1, C14orf132, PADI3, OPLAH, CYTL1, ATL1, TCEAL7, ZNF608, GALNT12, PLCD4, SLC6A16, GBP2, ALPK3, GRAP2, ZNF558, PLA2R1, VWA5A, DDIT4, RNF150, TNFSF15, GARIN5A, PLCE1, JPH1, RIBC2, LARGE1, PRCD, PDZK1, UCN, PKIB, ARMCX2, LMOD1, FRRS1L, IGFBP5, TLX2, ASIC2, OAS1, PTPRH, MPV17L, REEP1, SYTL5, NOX5, SULF2, AK7, HCAR1, STON1, EXOC3L4, PCP4L1, GPRC5B, SLAMF7, ZNF785, MX2, MAP2, SHOX2, ABCG1, ABCA12, GASK1B, IFITM1
Column: EMBR-22-e50193-s003.xlsx-Dataset_EV2-Unnamed_11
Caption: 2 and adj. P‐value < 0.05, including those associated with EMT (Gröger set, Dataset **EV2**)  Dataset EV2  Click here for additional data file

Genes (13): RPL17-C18orf32, TLR4, ANO5, MOB3B, MARK1, DKK1, PLXNA2, CHRNA9, ZMAT1, MGST1, GALNTL6, ITGB2, ADGRB3
Column: EMBR-22-e50193-s003.xlsx-Dataset_EV2-Unnamed_12
Caption: 2 and adj. P‐value < 0.05, including those associated with EMT (Gröger set, Dataset **EV2**)  Dataset EV2  Click here for additional data file

Genes (371): LOXL1, MATN2, PSG9, RAB17, ACSL3, ATP1A2, JUND, NIPSNAP3B, PRICKLE1, KLF9, SP5, SDC2, RIBC1, PPM1J, CHST6, PROCA1, MARCKS, STARD4, DHH, CDHR1, CRABP2, YPEL4, HPCAL4, LMCD1, CNN1, CCDC183, GRTP1, PSG5, HLA-DMA, SOCS1, SLC67A1, EDA2R, RCOR2, ANKRD2, ACBD7, DRC12, ADAMTS14, LAMA3, RAB26, TMEM240, MAP3K7CL, MEST, XKR5, SEPTIN5, MAP1LC3A, TNFSF10, ABCC6, ZP3, BMP4, VIPR1, VTN, SPINK2, CGNL1, PPFIA4, ABCA1, TCEA2, PLEKHD1, TIMD4, MTUS1, INSIG1, RTN2, STK32B, EFNA2, SECTM1, CLMN, CKB, BCL3, EMILIN2, DHCR7, NEIL1, B4GALNT2, SLC44A3, TP53INP1, KCNIP1, PLIN5, CDC42EP5, FAM78A, MCF2L, RAMP1, HOXA13, PNPLA3, TMEM140, SREBF1, RDH5, LRIG3, ALDH1L2, SYCE1L, ANKRD6, WNT2B, PITPNM3, CCIN, IRX3, NRTN, RCN3, ALDOC, ORAI3, LRRN4CL, DRAXIN, COL5A2, CPA4, B3GNT4, DACT1, MMP11, KIF12, PIK3IP1, PDGFB, MDGA1, SEPTIN4, DIO2, STARD5, FOXO6, BNIP3L, SPNS2, CSDC2, ZNF385C, COL4A4, CACNG6, BIK, ALDH1A2, SLFN13, TAGLN, NLRP10, RAB11FIP1, AMBP, GAL3ST4, STAC2, PDK1, FIGNL2, CDH16, NFE2, SMIM14, TMEM37, HES4, LDLR, PAQR6, NUTM2A, PELI2, CLU, FOXN3, GLIPR2, IDI1, LAD1, PDGFRB, PTPRU, C10orf62, SAMD14, VASH2, CRYAB, NFATC4, SHOC1, QPRT, RASA4B, CADM4, NYNRIN, ANO2, KLHDC7A, NOXA1, MEGF6, CASTOR1, IFI27, SLC2A12, CLIC3, HTRA1, CCDC188, SLC44A4, SPIRE2, H2BC3, MYB, CASKIN1, FAM131C, TNFRSF9, CLTCL1, TTC9, PRR29, PIK3R6, TUBA1A, F2RL1, TNFSF9, PPM1E, LPAR6, VSIR, PNRC1, CPE, ARHGAP8, MGARP, PPP1R3G, SPTBN5, S100A4, SLC40A1, TGM4, PAPLN, LASP1NB, BICDL1, ZNF554, SFTA2, SLC11A1, LMTK3, DYSF, SYNGR3, ADAMTS13, FOLR1, IGDCC4, FGD4, TMT1A, TMEM40, RBM47, CD74, SEC14L6, MYL9, PDE6B, GIPR, KRT80, DENND2A, CXXC5, TLCD2, LIPC, ADAMTS5, FADS1, NYAP1, AKAP5, DCDC2, PIM1, MSMO1, TSPAN2, RARRES1, MAGEE1, PROC, ST14, CDC42BPG, CELSR3, CCND2, SH2D3C, CDKN2B, GRB7, HESX1, MMP24, BHLHE40, TUBB2B, PCDH18, CA11, FADS2, PDE6A, FOXD2, PTH1R, BMP8B, UBA7, PLSCR4, OLFML3, PXYLP1, GPC2, SYTL2, FBXO2, CD70, DBP, THEMIS2, SPNS3, CXCL16, AFAP1L2, GXYLT2, INKA2, RIMS3, SH3GL3, PNMA2, ITGB4, TNFRSF19, MYL7, TLDC2, HES1, SREBF2, SH2D3A, ADGRB2, SH2B2, TM7SF2, BNIPL, SRSF12, SBK2, TNFRSF1B, ARSI, CALCRL, NOX4, FAM167B, AQP1, ZNF395, CRB2, IGFBP7, KREMEN2, SETD6, MAGEB2, EPSTI1, ANXA9, ITGA2B, ERBB3, SOWAHA, CHDH, DOC2A, PLA2G6, ST3GAL5, DEPP1, CADM1, MOGAT1, CCL28, EDIL3, P2RX7, MYBPC2, CD14, CASTOR2, TACSTD2, RASSF4, ANXA8L1, TENM2, ASAP3, ADSS1, DNAJA4, DACT3, OPRL1, TGFB2, RAB11FIP4, SCG2, TP73, CNIH2, SQLE, TCP11L2, CAMK2B, ACTBL2, CAPS, EFNA3, SLC2A10, SLCO1B3, PLAC9, PIP5KL1, FOXS1, HMGCS1, ITK, CAVIN2, DAAM2, CYP26A1, IRF5, SMPDL3B, MOXD1, KCNJ10, MSC, P3H2, GCK, TYMP, GSN, FAXDC2, GAL3ST1, PRRG4, YPEL3, HMCN1, CASP1, DHDH, BMP8A, CCNG2, MMP15, ASIC3, SEMA3B, RASL11B, MAST1, KMT5C, IQCN, HOXC11, ITGA11, ZBED2, PIGZ, CSPG5, MYLIP, PLAAT4, FRMD4B, WNT9A, PPM1H
Column: EMBR-22-e50193-s003.xlsx-Dataset_EV2-Unnamed_14
Caption: 2 and adj. P‐value < 0.05, including those associated with EMT (Gröger set, Dataset **EV2**)  Dataset EV2  Click here for additional data file

Paper: PMC8366456 (part 1 of 3)
